Paper: PMC5428368
Gene lists read by software from the paper's tables and supplementary files (Rummagene). Names were converted to human gene symbols, whatever the organism studied; row order is not kept.

Column: 41598_2017_50_MOESM2_ESM.xls-Table_S3-Gene_symble
Caption: p < 0.01 in the multivariate model; Table 1. The higher expression levels of ZFA**S1**  Supplementary Tables
Genes (44): RPL10A MMS19 RPLP2 EXOSC1 RPL26 ZFYVE27 RPLP0 MRPS27 RPS15 MXI1 NOC3L TCTN3 RPL31 NAP1L1 MORN4 LETMD1 ABRAXAS1 DPCD RPL23 AHCY COX15 RPL41 RPL12 MRPL43 LYRM4 EIF4B RPL13 RPL19 RPS13 PFDN5 NPM3 UFC1 RPL36 EBPL CDK7 RPL34 IMPDH2 POLL TAF1D ERGIC3 CCNB1IP1 EIF3F RPS9 NOP53
